Gene lists read by software from the paper's tables and supplementary files (Rummagene). Names were converted to human gene symbols, whatever the organism studied; row order is not kept.

Genes (15): ADH1B, ADH1C, CLCA4, CXCL5, CXCL8, GCG, GUCA2A, GUCA2B, MMP1, MS4A12, PYY, SLC26A3, SST, UGT2B15, ZG16
Column: fmolb-09-791249.nxml--Hub_genes
Caption: UGT2B15 and ZG16 by the MCC algorithm of the cytoHubba application for further research (**Table 5**)  The hub genes with top15 ranking of the PPI networkGUCA2BCLCA4ZG16MS4A12GUCA2ASLC26A3CXCL8GCGUGT2B15PYYCXCL5ADH1CADH1BSSTMMP1

Paper: PMC8921497
